Gene lists read by software from the paper's tables and supplementary files (Rummagene). Names were converted to human gene symbols, whatever the organism studied; row order is not kept.

Genes (18): CCNT1, CMAS, COIL, FRYL, HAX1, KIF2A, KNG1, MED1, MOB1A, MOB1B, MOB2, RASSF2, SAV1, SCO2, SDF4, SMU1, STK3, STK4
Column: mmc2.xlsx-A_1_FDR_interactors-Unnamed_4
Caption: suspected regulators are depicted here; the complete list of high-confidence interactions is given in **Table S1**  Table S1. Complete Data Set for Protein Identification of NDR1 Interactors in the Mass Spectrometry Experiments, Related to Figure 8B

Genes (1146): AARS1, ABCE1, ABCF1, ABLIM1, ACACA, ACADM, ACADVL, ACAP2, ACAT1, ACLY, ACSL3, ACTA1, ACTB, ACTN4, ACTR1A, ACTR2, ACTR3, ADRM1, ADSL, AFDN, AFF4, AGL, AGPS, AHCY, AHSG, AIFM1, AK2, AKAP12, AKAP8, AKT2, ALB, ALDH18A1, ALDH5A1, ALDH9A1, ALDOA, ALYREF, ANKFY1, ANP32A, ANP32B, ANP32E, ANXA2, AP1B1, AP1G1, AP1M1, AP2M1, AP3B1, AP3D1, AP3M1, AP3S1, APEX1, API5, APLP2, APOA1, APOA2, APP, ARCN1, ARF1, ARFGAP1, ARGLU1, ARHGDIA, ARHGEF2, ARL1, ARL6IP4, ARL8A, ARPC4, ATAD3A, ATIC, ATP1A1, ATP1B3, ATP2A2, ATP2B1, ATP5F1A, ATP5F1B, ATP5F1C, ATP5F1D, ATP5IF1, ATP5PB, ATP5PD, ATP5PO, ATP6V1A, ATP6V1B2, ATXN10, ATXN2L, BABAM1, BAG2, BAG6, BASP1, BCAP31, BCKDK, BCLAF1, BRD2, BSG, BTF3, BUB3, BUD31, C19orf53, C1QBP, C1orf35, C3, C4A, CACYBP, CAD, CADM1, CALD1, CALR, CALU, CAMSAP3, CAND1, CANX, CAP1, CAPRIN1, CAPZA1, CAPZA2, CAPZB, CAST, CBR1, CBX1, CBX3, CBX5, CCAR1, CCAR2, CCDC124, CCDC134, CCDC43, CCDC6, CCNT1, CCT2, CCT3, CCT4, CCT5, CCT6A, CCT7, CCT8, CD2AP, CD2BP2, CDC37, CDC42, CDK1, CDK11A, CDK9, CDV3, CEP41, CFAP298, CFL1, CHCHD1, CHD1, CHD4, CHERP, CHID1, CHMP2B, CHORDC1, CIAO2B, CIRBP, CIRSR, CKAP2, CKAP5, CKB, CLASP2, CLCC1, CLIC1, CLINT1, CLK4, CLNS1A, CLPB, CLPP, CLPX, CLTC, CLUH, CMAS, CMBL, CNBP, CNGA1, CNN3, COA3, COIL, COL14A1, COPA, COPB1, COPB2, COPE, COPG1, COPG2, COPRS, COPS2, COPS3, COPS4, COPS5, COPS6, COPS8, COQ8A, COX4I1, COX5A, COXFA4, CP, CPD, CPNE1, CPSF6, CPSF7, CRELD2, CRIPT, CS, CSDE1, CSE1L, CSNK2A1, CSNK2A2, CSNK2B, CSRP2, CSTF2, CSTF3, CTNNA1, CTNND1, CTPS1, CTSB, CTTN, CUL2, CUL3, CUL4B, CWC22, CWF19L2, CYB5R3, CYCS, CYFIP2, DBNL, DCAF1, DCAF7, DCTN1, DCTN2, DCTN4, DCTPP1, DDB1, DDOST, DDX1, DDX17, DDX21, DDX23, DDX39B, DDX3X, DDX41, DDX42, DDX46, DDX5, DDX6, DEK, DHPS, DHX15, DHX35, DHX38, DHX9, DIABLO, DIAPH1, DNAJA1, DNAJA2, DNAJA3, DNAJB1, DNAJB11, DNAJB6, DNAJC7, DNAJC8, DNM1L, DNM2, DNM3, DNMT1, DPY30, DPYSL2, DPYSL3, DRG1, DROSHA, DSP, DSTN, DYNC1H1, DYNLL1, DYNLRB1, E2F7, ECH1, ECHS1, ECPAS, EDF1, EEF1A1, EEF1B2, EEF1D, EEF1G, EEF2, EFTUD2, EGLN1, EIF1AY, EIF1B, EIF2B2, EIF2B3, EIF2B4, EIF2S1, EIF2S2, EIF2S3, EIF3A, EIF3B, EIF3C, EIF3CL, EIF3D, EIF3E, EIF3F, EIF3G, EIF3H, EIF3I, EIF3J, EIF3K, EIF3L, EIF3M, EIF4A1, EIF4A3, EIF4B, EIF4E2, EIF4G1, EIF4H, EIF5, EIF5A, EIF5B, EIF6, ELAC2, ELOA, ELOC, ELP1, EMD, ENAH, ENO1, EPB41, EPB41L2, EPB41L3, EPPK1, EPRS1, ERC2, ERH, ESYT1, ETF1, ETFA, EWSR1, EXOC1, EXOC8, EXOSC6, EXOSC8, EZR, F5, FAF2, FAM114A2, FAM133B, FAM32A, FAM50A, FANCD2, FANCI, FARSA, FARSB, FASN, FAU, FBL, FBN1, FBXO21, FDPS, FEN1, FHL1, FKBP3, FKBP4, FKBP5, FKBP8, FLNA, FLNB, FRG1, FRYL, FUBP1, FUS, G3BP1, GADD45GIP1, GANAB, GAPDH, GAPVD1, GART, GBF1, GCN1, GDI2, GID8, GIGYF2, GLO1, GLUD1, GNAS, GNB4, GNL3L, GNPAT, GPATCH1, GPBP1, GPN1, GPS1, GSPT1, GTF2B, GTF2F1, GTF2F2, GTF2I, H1-2, H1-4, H2AC19, H2AC7, H2AC8, H2BC3, H2BC5, H3C7, H4C11, HADHA, HAT1, HAX1, HCFC1, HDAC1, HDAC2, HDGF, HDGFL2, HDLBP, HECTD1, HEXIM1, HINT1, HLA-B, HMGA1, HMGA2, HMGB1, HMGB2, HMGB3, HMGN1, HMGN2, HNRNPA0, HNRNPA1, HNRNPA2B1, HNRNPA3, HNRNPAB, HNRNPC, HNRNPD, HNRNPF, HNRNPH1, HNRNPH2, HNRNPH3, HNRNPK, HNRNPL, HNRNPM, HNRNPR, HNRNPU, HNRNPUL1, HRNR, HSD17B10, HSD17B12, HSD17B4, HSP90AA1, HSP90AB1, HSP90B1, HSPA1B, HSPA1L, HSPA4, HSPA4L, HSPA5, HSPA8, HSPA9, HSPBP1, HSPD1, HSPE1, HSPH1, HTATSF1, HUWE1, HYOU1, IBA57, IDH3A, IGBP1, IK, ILF3, IMPDH2, IPO11, IPO4, IPO5, IPO7, IPO8, IPO9, IQGAP1, IQGAP2, IRF2BP1, IRS4, ITGB1, IVNS1ABP, JPT1, KCTD12, KHDRBS1, KHSRP, KIF11, KIF1A, KIF2A, KIF5A, KIF5B, KIFBP, KLC1, KLC2, KNG1, KPNA1, KPNA2, KPNA5, KPNB1, KRT1, KRT10, KRT14, KRT18, KRT19, KRT2, KRT8, KRT9, LARP1, LARP7, LARS1, LDHA, LDHB, LENG1, LETM1, LGALS3, LIMD1, LMNB1, LONP1, LRPAP1, LRPPRC, LRRC47, LRRC59, LRRFIP1, LSM14A, LSM4, LSM8, LTBP1, LUC7L, LUC7L2, LUC7L3, MAD2L1, MAGED2, MANF, MAP1B, MAP3K7, MAP4, MAP4K4, MAP7D3, MAPRE1, MARCKS, MARCKSL1, MAT2A, MAT2B, MATR3, MAZ, MCM2, MCM3, MCM4, MCM5, MCM6, MCM7, MCMBP, MCTS1, MDH2, MED1, MESD, MFAP1, MLF2, MLLT11, MMS19, MOB1A, MOB1B, MOB2, MORF4L2, MPLKIP, MRE11, MRPL12, MRPL14, MRPL54, MRPS12, MRPS22, MRPS26, MRPS31, MRPS35, MRPS6, MRRF, MRTO4, MSH2, MSH6, MTHFD1, MTHFD1L, MTHFD2, MTREX, MTRFR, MUC19, MYCBP, MYH10, MYH9, MYL12B, MYL6, NAA10, NAA15, NACA, NAE1, NAMPT, NAP1L1, NAP1L4, NARS1, NASP, NCAPD2, NCAPG, NCAPH, NCBP1, NCKAP1, NDUFA5, NDUFAF2, NDUFAF4, NDUFS3, NELFB, NELFE, NIPSNAP1, NKAP, NME1, NME1-NME2, NMT1, NOLC1, NOMO2, NONO, NOP2, NOSIP, NPLOC4, NPM1, NSFL1C, NSRP1, NSUN2, NT5C2, NT5DC2, NTPCR, NUCB1, NUCB2, NUCKS1, NUCLEOLIN, NUDC, NUDT21, NUFIP2, NUP107, NUP133, NUP153, NUP155, NUP205, NUP214, NUP50, NUP93, OAT, OGA, OLA1, OPA1, OXCT1, P4HA1, P4HB, PA2G4, PABPC1, PABPC3, PAICS, PAK4, PARK7, PARP1, PCBP1, PCBP2, PCNA, PCNP, PDAP1, PDCD5, PDCD6IP, PDIA3, PDIA4, PDIA6, PDLIM1, PDS5A, PEG10, PFAS, PFDN2, PFDN4, PFDN5, PFDN6, PFKL, PFKM, PFKP, PFN1, PGAM1, PGD, PGK1, PGRMC1, PHF6, PHGDH, PIN4, PIP5K1A, PKM, PMAIP1, PMPCA, PNISR, POLA1, POLA2, POLDIP3, POLR2A, POLR2B, POLR2E, PPA1, PPAT, PPHLN1, PPIA, PPIB, PPIF, PPIG, PPIL3, PPIL4, PPM1A, PPM1B, PPM1G, PPP1CA, PPP1CB, PPP1CC, PPP1R12A, PPP2CA, PPP2R1A, PPP2R2A, PPP4C, PPP4R2, PPP4R3A, PPP5C, PQBP1, PRDX1, PRDX2, PRDX3, PRDX6, PRIM1, PRKCSH, PRKDC, PRMT1, PRMT5, PRPF31, PRPF38A, PRPF38B, PRPF40A, PRPF6, PRPF8, PRPS1, PRPS2, PRPSAP1, PRPSAP2, PRRC2A, PRSS1, PSIP1, PSMA1, PSMA2, PSMA3, PSMA4, PSMA5, PSMA6, PSMA7, PSMB1, PSMB2, PSMB3, PSMB4, PSMB5, PSMB6, PSMB7, PSMC1, PSMC2, PSMC3, PSMC4, PSMC5, PSMC6, PSMD1, PSMD11, PSMD12, PSMD13, PSMD14, PSMD2, PSMD3, PSMD4, PSMD6, PSMD7, PSMD8, PSME1, PSME2, PSME3, PSPC1, PTBP1, PTGES3, PTMA, PTMS, PTPN11, PTS, PUF60, PYCR2, QPCT, RAB10, RAB11B, RAB1A, RAB1B, RAB2A, RAB34, RAB3GAP1, RAB3GAP2, RAB5C, RAB7A, RAB8A, RAB9A, RABL6, RACK1, RAD50, RAN, RANBP1, RANBP2, RANBP3, RANGAP1, RAP1B, RASSF2, RAVER1, RBBP4, RBBP7, RBM10, RBM14, RBM17, RBM25, RBM27, RBM3, RBM33, RBM39, RBMX, RBMXL1, RCC2, RCN1, RCN2, RIOK1, RNF20, RNF40, RNH1, RNPS1, ROCK1, RPA1, RPA2, RPA3, RPL10, RPL11, RPL12, RPL13, RPL14, RPL15, RPL17, RPL18, RPL19, RPL22, RPL23, RPL23A, RPL24, RPL26, RPL27, RPL29, RPL3, RPL31, RPL34, RPL35, RPL36A, RPL38, RPL4, RPL5, RPL6, RPL7, RPL7A, RPL8, RPL9, RPLP0, RPLP1, RPLP2, RPN1, RPN2, RPS10, RPS11, RPS12, RPS13, RPS14, RPS15, RPS15A, RPS16, RPS17, RPS18, RPS19, RPS2, RPS20, RPS21, RPS23, RPS24, RPS25, RPS26, RPS27, RPS27L, RPS28, RPS29, RPS3, RPS3A, RPS4X, RPS5, RPS6, RPS7, RPS8, RPS9, RPSA, RRM1, RRP1, RRP1B, RSL1D1, RSRC2, RSU1, RTCB, RTN1, RTN4, RTRAF, RUVBL1, RUVBL2, SAE1, SARNP, SARS2, SART1, SART3, SAV1, SCAMP1, SCO1, SCO2, SCP2, SCRIB, SDF4, SDHA, SEC22B, SEC23A, SEC23IP, SEC24C, SEC31A, SERBP1, SERF1A, SERF2, SERPINH1, SET, SF1, SF3A1, SF3A2, SF3A3, SF3B1, SF3B2, SF3B3, SF3B4, SF3B5, SFPQ, SFXN1, SGTA, SHMT2, SHTN1, SIRT1, SKIC3, SKIC8, SKP1, SLAIN2, SLC16A1, SLC1A5, SLC25A11, SLC25A3, SLC25A5, SLC25A6, SLC39A7, SLC4A1AP, SLFN11, SLIRP, SLK, SLTM, SLU7, SMC1A, SMC2, SMC3, SMC4, SMU1, SNAP29, SNCA, SND1, SNRNP200, SNRNP27, SNRNP70, SNRPA1, SNRPC, SNRPD1, SNRPD2, SNRPD3, SNRPG, SNRPN, SNW1, SOD1, SPAG9, SPATS2L, SPIN1, SPINDOC, SREK1, SREK1IP1, SRP14, SRP54, SRP68, SRP72, SRPRA, SRRM1, SRRM2, SRRT, SRSF1, SRSF11, SRSF2, SRSF3, SRSF4, SRSF7, SRSF8, SSB, SSBP1, SSR4, SSRP1, ST13, STAM, STAT3, STIP1, STK3, STK38L, STK4, STMN1, STOML2, STRAP, STUB1, SUB1, SUMO2, SUPT16H, SUPT5H, SUPT6H, SYAP1, SYNCRIP, TAB1, TACC3, TAF15, TAGLN2, TALDO1, TARDBP, TARS1, TBC1D10B, TBCA, TBCB, TCEAL4, TCOF1, TCP1, TELO2, TF, TFRC, THOC2, THRAP3, TIMM13, TIMM44, TIMM50, TJP2, TKT, TLE3, TLN1, TMA16, TMA7, TMPO, TMX1, TNPO1, TNPO2, TNPO3, TNRC6B, TOMM34, TOP1, TPD52L2, TPI1, TPM3, TPM4, TPT1, TRAP1, TRIM21, TRIM28, TRIP13, TRIP6, TRIR, TRMT1, TRMT10C, TRMT6, TSLIG3B, TSR1, TTC1, TTLL12, TTN, TUBA1C, TUBB, TUBB2A, TUBB2B, TUBB3, TUBB4B, TUBB6, TUFM, TXN, TXNDC12, U2AF1, U2AF2, U2SURP, UBA1, UBA2, UBAP2L, UBE2N, UBE2O, UBE2S, UBL4A, UBQLN1, UBQLN2, UBXN4, UQCRC2, USO1, USP11, USP14, USP15, USP5, USP7, USP9X, VARS1, VAT1, VBP1, VCL, VCP, VIM, VPS29, VPS35, WARS1, WDR26, WDR33, WDR77, WDR83, XPO1, XPO5, XPO7, XPOT, XRCC5, XRCC6, XRN2, YARS1, YBX1, YBX3, YWHAB, YWHAE, YWHAG, YWHAH, YWHAQ, YWHAZ, ZC3H15, ZMAT2, ZNF207, ZNF638, ZNF706, ZRANB2, ZYX
Column: mmc2.xlsx-C_SAINTexpress-Unnamed_2

Genes (2417): AAR2, AARS1, AARS2, AASDHPPT, AATF, ABCB7, ABCD3, ABCE1, ABCF1, ABCF2, ABHD10, ABHD11, ABI1, ABI2, ABLIM1, ABRAXAS2, ACAA2, ACACA, ACACB, ACADM, ACADSB, ACADVL, ACAP2, ACAT1, ACAT2, ACBD3, ACLY, ACO2, ACOT2, ACOT7, ACOT9, ACP1, ACSL3, ACSL4, ACTA1, ACTA2, ACTB, ACTBL2, ACTC1, ACTG1, ACTL6A, ACTN1, ACTN4, ACTR1A, ACTR1B, ACTR2, ACTR3, ACTR3C, ADAM12, ADD1, ADH5, ADI1, ADISSP, ADRM1, ADSL, ADSS2, AFDN, AFF4, AFP, AGFG1, AGK, AGL, AGPS, AGTRAP, AHCY, AHCYL2, AHSA1, AHSG, AIF1L, AIFM1, AIMP1, AIMP2, AIP, AK1, AK2, AKAP1, AKAP12, AKAP8, AKAP8L, AKR1A1, AKT2, ALB, ALDH18A1, ALDH1A2, ALDH1B1, ALDH2, ALDH3A2, ALDH4A1, ALDH5A1, ALDH7A1, ALDH9A1, ALDOA, ALDOC, ALG13, ALKBH5, ALYREF, AMD1, ANGEL2, ANKFY1, ANKHD1-EIF4EBP3, ANKRD62, ANP32A, ANP32B, ANP32E, ANXA2, AP1B1, AP1G1, AP1M1, AP2A1, AP2A2, AP2M1, AP3B1, AP3D1, AP3M1, AP3S1, APBB1, APEX1, API5, APLP2, APMAP, APOA1, APOA2, APOC3, APOL2, APP, APRT, ARCN1, ARF1, ARF4, ARF5, ARFGAP1, ARFIP1, ARGLU1, ARHGAP17, ARHGDIA, ARHGEF1, ARHGEF2, ARHGEF26, ARIH1, ARK2N, ARL1, ARL3, ARL6IP1, ARL6IP4, ARL6IP5, ARL8A, ARPC1A, ARPC1B, ARPC2, ARPC3, ARPC4, ARRB2, ASF1A, ASF1B, ASNS, ASPH, ASPSCR1, ASS1, ATAD1, ATAD3A, ATAT1, ATIC, ATMIN, ATP1A1, ATP1A2, ATP1B3, ATP2A1, ATP2A2, ATP2B1, ATP5F1A, ATP5F1B, ATP5F1C, ATP5F1D, ATP5IF1, ATP5MF-PTCD1, ATP5MG, ATP5MK, ATP5PB, ATP5PD, ATP5PF, ATP5PO, ATP6V1A, ATP6V1B2, ATP6V1E1, ATP6V1F, ATP6V1G1, ATP6V1H, ATPAF1, ATXN10, ATXN2, ATXN2L, AURKB, AVEN, BABAM1, BABAM2, BACC1, BAD, BAG2, BAG3, BAG5, BAG6, BAIAP2L1, BANF1, BASP1, BAX, BAZ2B, BCAP31, BCCIP, BCKDK, BCL2L2-PABPN1, BCLAF1, BCORL1, BCS1L, BICD2, BID, BIRC6, BLOC1S6, BLVRA, BLVRB, BRAF, BRAT1, BRCC3, BRD2, BRIX1, BSDC1, BSG, BTAF1, BTF3, BTF3L4, BUB3, BUD31, BYSL, BZW1, BZW2, C10orf120, C11orf58, C12orf57, C15orf40, C17orf75, C19orf25, C19orf53, C1QB, C1QBP, C1orf35, C3, C4A, C4B, C8orf33, CACTIN, CACYBP, CAD, CADM1, CADPS2, CALD1, CALM2, CALR, CALU, CAMK2D, CAMSAP3, CAND1, CAND2, CANX, CAP1, CAPN2, CAPNS1, CAPRIN1, CAPZA1, CAPZA2, CAPZB, CARHSP1, CARM1, CARS1, CARS2, CASK, CAST, CAT, CBFB, CBR1, CBR3, CBS, CBX1, CBX3, CBX5, CC2D1A, CCAR1, CCAR2, CCDC124, CCDC134, CCDC137, CCDC22, CCDC43, CCDC47, CCDC50, CCDC6, CCDC8, CCNDBP1, CCNK, CCNL1, CCNT1, CCNT2, CCT2, CCT3, CCT4, CCT5, CCT6A, CCT7, CCT8, CD276, CD2AP, CD2BP2, CD99, CDC123, CDC20, CDC37, CDC42, CDC5L, CDC73, CDIPT, CDK1, CDK11A, CDK12, CDK2, CDK4, CDK5, CDK6, CDK9, CDKN2A, CDV3, CENPV, CEP162, CEP170, CEP290, CEP41, CETN2, CFAP298, CFAP36, CFDP1, CFL1, CFL2, CGREF1, CHAF1B, CHCHD1, CHCHD2, CHCHD4, CHD1, CHD3, CHD4, CHEK1, CHERP, CHID1, CHMP2B, CHMP4A, CHMP4B, CHMP5, CHORDC1, CHP1, CHRD, CHTF18, CIAO1, CIAO2B, CIAPIN1, CIRBP, CIRSR, CISD3, CKAP2, CKAP4, CKAP5, CKB, CKMT1B, CKS1B, CLASP2, CLCC1, CLIC1, CLIC4, CLINT1, CLIP1, CLK3, CLK4, CLN6, CLNS1A, CLPB, CLPP, CLPX, CLTA, CLTB, CLTC, CLTCL1, CLUH, CMAS, CMBL, CMPK1, CNBP, CNGA1, CNN2, CNN3, CNOT1, CNOT2, CNOT3, CNP, CNPY2, COA3, COA4, COA6, COASY, COG5, COIL, COL14A1, COL27A1, COMMD2, COMMD4, COMMD5, COMMD6, COPA, COPB1, COPB2, COPE, COPG1, COPG2, COPRS, COPS2, COPS3, COPS4, COPS5, COPS6, COPS7A, COPS7B, COPS8, COPS9, COPZ1, COQ8A, CORO1B, CORO1C, CORO7, COX17, COX4I1, COX5A, COXFA4, CP, CPD, CPNE1, CPOX, CPSF6, CPSF7, CRABP2, CRELD2, CRIPT, CRK, CRLF3, CRMP1, CRYZ, CS, CSDE1, CSE1L, CSK, CSN1S1, CSN2, CSNK1A1, CSNK2A1, CSNK2A2, CSNK2B, CSRP2, CSTF2, CSTF2T, CSTF3, CTDP1, CTNNA1, CTNNA2, CTNNB1, CTNND1, CTPS1, CTPS2, CTSB, CTSD, CTTN, CUL1, CUL2, CUL3, CUL4A, CUL4B, CWC22, CWC25, CWF19L2, CYB5A, CYB5R3, CYCS, CYFIP1, CYFIP2, CYRIB, DAD1, DAP3, DARS1, DARS2, DAZAP1, DBN1, DBNL, DBR1, DCAF1, DCAF7, DCD, DCP1A, DCPH1, DCTN1, DCTN2, DCTN3, DCTN4, DCTN6, DCTPP1, DCXR, DDA1, DDAH1, DDB1, DDI2, DDOST, DDRGK1, DDX1, DDX17, DDX18, DDX19A, DDX19B, DDX21, DDX23, DDX39B, DDX3X, DDX4, DDX41, DDX42, DDX46, DDX5, DDX50, DDX56, DDX6, DEK, DFFA, DHFR, DHPS, DHRS4, DHX15, DHX35, DHX36, DHX38, DHX40, DHX9, DIABLO, DIAPH1, DICER1, DIDO1, DIP2B, DIS3, DKC1, DLD, DLG1, DLST, DNAH2, DNAJA1, DNAJA2, DNAJA3, DNAJB1, DNAJB11, DNAJB12, DNAJB6, DNAJC10, DNAJC17, DNAJC21, DNAJC3, DNAJC7, DNAJC8, DNAJC9, DNM1L, DNM2, DNM3, DNMT1, DNPH1, DPCD, DPH5, DPM1, DPP9, DPY30, DPYSL2, DPYSL3, DPYSL5, DR1, DRG1, DRG2, DROSHA, DSG2, DSP, DSTN, DTD1, DTYMK, DUSP3, DUT, DVL3, DYNC1H1, DYNC1I2, DYNC1LI1, DYNC1LI2, DYNC2LI1, DYNLL1, DYNLL2, DYNLRB1, DYNLRB2, DYNLT1, E2F7, EARS2, EBNA1BP2, ECD, ECH1, ECHS1, ECI2, ECPAS, EDC3, EDC4, EDF1, EEA1, EEF1A1, EEF1A2, EEF1B2, EEF1D, EEF1E1, EEF1G, EEF2, EFTUD2, EGF, EGFR, EGLN1, EIF1AD, EIF1AY, EIF1B, EIF2A, EIF2AK2, EIF2B1, EIF2B2, EIF2B3, EIF2B4, EIF2B5, EIF2D, EIF2S1, EIF2S2, EIF2S3, EIF3A, EIF3B, EIF3C, EIF3CL, EIF3D, EIF3E, EIF3F, EIF3G, EIF3H, EIF3I, EIF3J, EIF3K, EIF3L, EIF3M, EIF4A1, EIF4A2, EIF4A3, EIF4B, EIF4E, EIF4E2, EIF4EBP1, EIF4ENIF1, EIF4G1, EIF4G2, EIF4H, EIF5, EIF5A, EIF5B, EIF6, ELAC2, ELAVL1, ELMO2, ELOA, ELOB, ELOC, ELP1, ELP2, ELP3, EMC2, EMD, EML4, ENAH, ENO1, ENO2, ENO3, ENSA, ENY2, EPB41, EPB41L2, EPB41L3, EPN1, EPPK1, EPRS1, EPS15, EPS15L1, ERC1, ERC2, ERH, ERO1A, ERP29, ESD, ESYT1, ETF1, ETFA, ETFB, EWSR1, EXOC1, EXOC2, EXOC3, EXOC4, EXOC7, EXOC8, EXOSC2, EXOSC6, EXOSC8, EZR, F5, FABP5, FAF1, FAF2, FAM114A2, FAM120A, FAM133A, FAM133B, FAM162A, FAM32A, FAM50A, FANCD2, FANCI, FAR1, FARSA, FARSB, FASN, FASTKD4, FAU, FBL, FBN1, FBN2, FBXO21, FDFT1, FDPS, FDXR, FECH, FEN1, FGF2, FH, FHL1, FHL3, FIP1L1, FKBP15, FKBP3, FKBP4, FKBP5, FKBP8, FKBPL, FLAD1, FLII, FLNA, FLNB, FNTA, FRA10AC1, FREM3, FRG1, FRYL, FSCN1, FSD1, FSTL1, FTO, FUBP1, FUBP3, FUS, FXR1, FXR2, FYCO1, G3BP1, G3BP2, G6PD, GAA, GADD45GIP1, GAK, GAL3ST1, GALK1, GANAB, GAPDH, GAPVD1, GART, GATAD2A, GATAD2B, GATD3, GBF1, GCDH, GCLM, GCN1, GDI1, GDI2, GEMIN5, GET3, GET4, GFPT1, GGT7, GID8, GIGYF2, GINS1, GINS2, GINS3, GLA, GLO1, GLRX3, GLRX5, GLS, GLUD1, GLUL, GLYR1, GMDS, GMPPA, GMPS, GNAI2, GNAI3, GNAS, GNB1, GNB4, GNG12, GNG5, GNL3, GNL3L, GNPAT, GNPDA1, GON7, GORASP2, GPALPP1, GPATCH1, GPATCH11, GPATCH8, GPBP1, GPD1L, GPHN, GPI, GPN1, GPS1, GPX1, GPX4, GRB2, GRHPR, GRIPAP1, GRPEL1, GRWD1, GSK3A, GSPT1, GSTK1, GSTO1, GSTP1, GTF2B, GTF2F1, GTF2F2, GTF2I, GTF3C5, GTPBP1, GTSE1, GUK1, H1-0, H1-10, H1-2, H1-4, H1-6, H2AC1, H2AC19, H2AC6, H2AC7, H2AC8, H2AX, H2AZ2, H2BC3, H2BC5, H3C7, H4C11, HACL2, HADH, HADHA, HAGH, HAT1, HAUS5, HAUS7, HAUS8, HAX1, HBB, HBS1L, HCFC1, HDAC1, HDAC2, HDDC2, HDGF, HDGFL2, HDHD5, HDLBP, HEBP2, HECTD1, HEXIM1, HGS, HIGD1A, HINT1, HINT2, HIRIP3, HK1, HK2, HLA-A, HLA-B, HLA-C, HM13, HMGA1, HMGA2, HMGB1, HMGB2, HMGB3, HMGCS1, HMGN1, HMGN2, HMOX2, HMX1, HNRNPA0, HNRNPA1, HNRNPA2B1, HNRNPA3, HNRNPAB, HNRNPC, HNRNPD, HNRNPDL, HNRNPF, HNRNPH1, HNRNPH2, HNRNPH3, HNRNPK, HNRNPL, HNRNPM, HNRNPR, HNRNPU, HNRNPUL1, HOMER1, HOOK1, HOOK3, HP1BP3, HPF1, HPRT1, HRNR, HSBP1, HSD17B10, HSD17B12, HSD17B4, HSDL2, HSP90AA1, HSP90AB1, HSP90B1, HSPA14, HSPA1B, HSPA1L, HSPA2, HSPA4, HSPA4L, HSPA5, HSPA8, HSPA9, HSPBP1, HSPD1, HSPE1, HSPE1-MOB4, HSPH1, HTATSF1, HUWE1, HYOU1, HYPK, IARS1, IARS2, IBA57, ID4, IDH1, IDH2, IDH3A, IDH3B, IFIT5, IFRD1, IFT27, IGBP1, IGF2BP1, IGF2BP2, IGF2BP3, IGF2R, IGL, IK, ILF2, ILF3, IMPDH1, IMPDH2, INF2, IPO11, IPO4, IPO5, IPO7, IPO8, IPO9, IQGAP1, IQGAP2, IQGAP3, IQSEC2, IRF2BP1, IRF2BP2, IRS4, ISOC2, IST1, ISYNA1, ITGB1, ITM2B, ITSN1, IVD, IVNS1ABP, JAGN1, JMY, JPT1, JUP, KARS1, KATNB1, KCTD12, KCTD15, KCTD5, KDM1A, KDM3B, KGD4, KHDRBS1, KHSRP, KIAA1217, KIF11, KIF18A, KIF18B, KIF1A, KIF21A, KIF26B, KIF2A, KIF2C, KIF3A, KIF4A, KIF5A, KIF5B, KIF5C, KIFBP, KLC1, KLC2, KLC4, KNG1, KPNA1, KPNA2, KPNA3, KPNA4, KPNA5, KPNA6, KPNB1, KRAS, KRI1, KRT1, KRT10, KRT14, KRT18, KRT19, KRT2, KRT4, KRT5, KRT75, KRT77, KRT8, KRT9, KRTAP1-5, KTN1, LAGE3, LAMB1, LAMC1, LAMP1, LANCL2, LARP1, LARP7, LARS1, LASP1, LBR, LCP1, LDHA, LDHAL6B, LDHB, LENG1, LETM1, LGALS3, LGALS3BP, LGMN, LIG1, LIMA1, LIMD1, LIN7A, LMAN1, LMNA, LMNB1, LMNB2, LMO7, LNPEP, LONP1, LPCAT1, LRBA, LRPAP1, LRPPRC, LRRC40, LRRC41, LRRC47, LRRC56, LRRC59, LRRFIP1, LRRFIP2, LSM1, LSM12, LSM14A, LSM2, LSM3, LSM4, LSM6, LSM7, LSM8, LSR, LTBP1, LTV1, LUC7L, LUC7L2, LUC7L3, LYAR, LYPLA2, MACF1, MAD1L1, MAD2L1, MAGED1, MAGED2, MAGOH, MANF, MAP1B, MAP1LC3B, MAP1S, MAP2K1, MAP2K2, MAP3K7, MAP4, MAP4K4, MAP7, MAP7D1, MAP7D3, MAPK6, MAPRE1, MAPRE2, MARCKS, MARCKSL1, MAT2A, MAT2B, MATR3, MAZ, MCCC2, MCM2, MCM3, MCM4, MCM5, MCM6, MCM7, MCMBP, MCRIP1, MCTS1, MDH2, ME1, ME2, MED1, MED29, MEPCE, MESD, METAP2, METTL2B, MFAP1, MIA3, MICAL3, MICU2, MICU3, MIER1, MINDY3, MIS18A, MLEC, MLF2, MLLT11, MMS19, MMUT, MOB1A, MOB1B, MOB2, MOGS, MORF4L2, MPI, MPLKIP, MPRIP, MPST, MRE11, MRFAP1, MRPL12, MRPL14, MRPL32, MRPL37, MRPL41, MRPL45, MRPL46, MRPL50, MRPL53, MRPL54, MRPS12, MRPS18B, MRPS2, MRPS21, MRPS22, MRPS26, MRPS31, MRPS34, MRPS35, MRPS5, MRPS6, MRPS7, MRPS9, MRRF, MRTFB, MRTO4, MSH2, MSH3, MSH6, MSN, MT-ATP6, MTA1, MTA2, MTDH, MTHFD1, MTHFD1L, MTHFD2, MTPN, MTREX, MTRFR, MUC19, MXRA7, MYBBP1A, MYCBP, MYH10, MYH14, MYH9, MYL12B, MYL6, MYO18A, MYO1B, MYO1C, MYO1D, MYO6, NAA10, NAA15, NAA25, NAA50, NABP2, NACA, NADK2, NAE1, NAF1, NALCN, NAMPT, NANS, NAP1L1, NAP1L4, NAPA, NARS1, NASP, NCAPD2, NCAPG, NCAPH, NCBP1, NCBP2, NCDN, NCKAP1, NCLN, NDC80, NDRG1, NDRG3, NDUFA5, NDUFA7, NDUFA8, NDUFAF2, NDUFAF3, NDUFAF4, NDUFB11, NDUFS2, NDUFS3, NDUFS7, NDUFS8, NEDD1, NEDD8, NELFA, NELFB, NELFCD, NELFE, NFKB2, NFS1, NFXL1, NHERF1, NHLRC2, NIPSNAP1, NIPSNAP2, NKAP, NLE1, NMD3, NME1, NME1-NME2, NME2, NME4, NMT1, NOB1, NOLC1, NOMO2, NONO, NOP2, NOP56, NOP58, NOSIP, NPEPPS, NPLOC4, NPM1, NRDC, NSDHL, NSF, NSFL1C, NSMCE3, NSRP1, NSUN2, NT5C2, NT5DC1, NT5DC2, NTPCR, NUB1, NUBP1, NUBP2, NUCB1, NUCB2, NUCKS1, NUCLEOLIN, NUDC, NUDCD1, NUDCD2, NUDCD3, NUDT19, NUDT2, NUDT21, NUFIP2, NUGGC, NUP107, NUP133, NUP153, NUP155, NUP160, NUP205, NUP214, NUP50, NUP54, NUP85, NUP93, OAS3, OAT, OGA, OGFR, OGT, OIP5, OLA1, OPA1, ORC3, ORC6, OSBP, OSGEP, OTUB1, OTUD4, OXCT1, OXSR1, P2RX2, P3H1, P4HA1, P4HB, PA2G4, PABPC1, PABPC3, PABPC4, PACS2, PACSIN2, PAF1, PAFAH1B2, PAFAH1B3, PAICS, PAK1, PAK4, PANK2, PANK4, PAPOLA, PAPSS1, PARK7, PARP1, PARVA, PAWR, PBDC1, PBK, PCBP1, PCBP2, PCCB, PCLAF, PCNA, PCNP, PCYT1A, PDAP1, PDCD2, PDCD2L, PDCD4, PDCD5, PDCD6, PDCD6IP, PDCL, PDCL3, PDHB, PDIA3, PDIA4, PDIA6, PDLIM1, PDLIM5, PDS5A, PDXDC1, PDXK, PDZRN4, PEA15, PEBP1, PEF1, PEG10, PELO, PEX14, PF4, PFAS, PFDN1, PFDN2, PFDN4, PFDN5, PFDN6, PFKFB3, PFKL, PFKM, PFKP, PFN1, PFN2, PGAM1, PGAM5, PGD, PGK1, PGK2, PGLS, PGM1, PGM3, PGRMC1, PHB1, PHB2, PHF6, PHGDH, PHPT1, PI4KA, PICALM, PIH1D1, PIN1, PIN4, PINX1, PIP4K2A, PIP4K2B, PIP4K2C, PIP5K1A, PITRM1, PJA2, PKM, PKN2, PKP2, PLAA, PLCG1, PLD3, PLIN3, PLK1, PLOD1, PLP2, PLPBP, PLS1, PLS3, PMAIP1, PMPCA, PMPCB, PNISR, PNKD, PNMA2, PNO1, PNP, PNPO, POGLUT3, POLA1, POLA2, POLD1, POLD3, POLDIP2, POLDIP3, POLR1C, POLR2A, POLR2B, POLR2E, POLR2H, POLR2I, POLR3A, POLR3C, POLR3H, POP4, POR, POU2F2, PPA1, PPA2, PPAN-P2RY11, PPAT, PPHLN1, PPIA, PPIB, PPIF, PPIG, PPIH, PPIL3, PPIL4, PPM1A, PPM1B, PPM1F, PPM1G, PPOX, PPP1CA, PPP1CB, PPP1CC, PPP1R12A, PPP1R14B, PPP1R1B, PPP1R2, PPP1R7, PPP2CA, PPP2R1A, PPP2R1B, PPP2R2A, PPP2R5C, PPP2R5D, PPP4C, PPP4R1, PPP4R2, PPP4R3A, PPP5C, PPP6C, PPP6R1, PPP6R3, PPT1, PQBP1, PRAF2, PRCC, PRDX1, PRDX2, PRDX3, PRDX5, PRDX6, PRIM1, PRIM2, PRKAA2, PRKACA, PRKAG1, PRKAR1A, PRKAR2A, PRKAR2B, PRKCI, PRKCSH, PRKDC, PRMT1, PRMT5, PROSER2, PRPF19, PRPF3, PRPF31, PRPF38A, PRPF38B, PRPF40A, PRPF6, PRPF8, PRPS1, PRPS2, PRPSAP1, PRPSAP2, PRRC1, PRRC2A, PRRC2C, PRSS1, PSAP, PSIP1, PSMA1, PSMA2, PSMA3, PSMA4, PSMA5, PSMA6, PSMA7, PSMB1, PSMB2, PSMB3, PSMB4, PSMB5, PSMB6, PSMB7, PSMC1, PSMC2, PSMC3, PSMC4, PSMC5, PSMC6, PSMD1, PSMD10, PSMD11, PSMD12, PSMD13, PSMD14, PSMD2, PSMD3, PSMD4, PSMD6, PSMD7, PSMD8, PSME1, PSME2, PSME3, PSME3IP1, PSMG1, PSPC1, PSPH, PSRC1, PTBP1, PTCD3, PTGES2, PTGES3, PTMA, PTMS, PTPN1, PTPN11, PTRH2, PTS, PUF60, PURB, PUS1, PUS7, PVR, PXDC1, PYCR1, PYCR2, PYM1, PZP, QPCT, QRICH1, RAB10, RAB11B, RAB14, RAB18, RAB1A, RAB1B, RAB21, RAB2A, RAB34, RAB35, RAB3GAP1, RAB3GAP2, RAB3IP, RAB4A, RAB5B, RAB5C, RAB6A, RAB6C, RAB7A, RAB8A, RAB9A, RABEP1, RABEP2, RABGAP1, RABGGTB, RABL6, RACK1, RAD23A, RAD23B, RAD50, RAD51AP1, RAE1, RAN, RANBP1, RANBP10, RANBP2, RANBP3, RANBP6, RANBP9, RANGAP1, RAP1B, RARS1, RASSF2, RAVER1, RBBP4, RBBP7, RBFA, RBIS, RBM10, RBM12, RBM14, RBM15, RBM17, RBM22, RBM25, RBM26, RBM27, RBM3, RBM33, RBM39, RBM4, RBM42, RBM7, RBMX, RBMX2, RBMXL1, RBMXL3, RCC1, RCC2, RCN1, RCN2, RDH11, RDX, RECQL, REEP5, RELA, REPS1, RFC1, RFC2, RFC3, RFC4, RFC5, RGS10, RHOA, RILPL1, RIMOC1, RIOK1, RNASEH2A, RNASEH2B, RNASEH2C, RNF113A, RNF138, RNF20, RNF40, RNH1, RNPS1, ROCK1, ROCK2, ROS1, RP9, RPA1, RPA2, RPA3, RPAP1, RPAP2, RPAP3, RPL10, RPL10A, RPL10L, RPL11, RPL12, RPL13, RPL13A, RPL14, RPL15, RPL17, RPL18, RPL18A, RPL19, RPL21, RPL22, RPL23, RPL23A, RPL24, RPL26, RPL27, RPL27A, RPL28, RPL29, RPL3, RPL30, RPL31, RPL32, RPL34, RPL35, RPL35A, RPL36, RPL36A, RPL36AL, RPL37A, RPL38, RPL4, RPL5, RPL6, RPL7, RPL7A, RPL8, RPL9, RPLP0, RPLP1, RPLP2, RPN1, RPN2, RPRD1A, RPRD1B, RPS10, RPS11, RPS12, RPS13, RPS14, RPS15, RPS15A, RPS16, RPS17, RPS18, RPS19, RPS2, RPS20, RPS21, RPS23, RPS24, RPS25, RPS26, RPS27, RPS27A, RPS27L, RPS28, RPS29, RPS3, RPS3A, RPS4X, RPS5, RPS6, RPS6KA2, RPS6KA3, RPS7, RPS8, RPS9, RPSA, RRM1, RRM2, RRP1, RRP12, RRP15, RRP1B, RSL1D1, RSRC1, RSRC2, RSU1, RTCA, RTCB, RTF2, RTN1, RTN3, RTN4, RTRAF, RUVBL1, RUVBL2, S100A10, SAAL1, SACM1L, SAE1, SAFB, SALL2, SAMHD1, SAP18, SAP30BP, SAR1A, SARNP, SARS2, SART1, SART3, SAV1, SBDS, SBNO2, SCAMP1, SCAMP2, SCAMP3, SCARF1, SCCPDH, SCML1, SCN2A, SCO1, SCO2, SCOC, SCP2, SCRIB, SCRN1, SCYL2, SDE2, SDF2L1, SDF4, SDHA, SEC13, SEC16A, SEC22B, SEC23A, SEC23B, SEC23IP, SEC24C, SEC31A, SEC61A1, SEC61A2, SEC61B, SEL1L, SELENOF, SELENOH, SELENOO, SEPHS1, SERBP1, SERF1A, SERF2, SERPINH1, SET, SF1, SF3A1, SF3A2, SF3A3, SF3B1, SF3B2, SF3B3, SF3B4, SF3B5, SF3B6, SFPQ, SFSWAP, SFXN1, SGTA, SGTB, SH3BGRL3, SH3GL1, SH3GLB1, SH3GLB2, SHMT1, SHMT2, SHROOM3, SHTN1, SIRT1, SKIC2, SKIC3, SKIC8, SKP1, SLAIN2, SLC12A6, SLC16A1, SLC1A3, SLC1A5, SLC25A1, SLC25A11, SLC25A3, SLC25A5, SLC25A6, SLC27A2, SLC35F6, SLC38A2, SLC39A14, SLC39A7, SLC3A2, SLC4A1AP, SLC7A1, SLC7A5, SLC9A2, SLFN11, SLIRP, SLK, SLTM, SLU7, SMARCC1, SMARCC2, SMARCE1, SMC1A, SMC2, SMC3, SMC4, SMG9, SMN2, SMNDC1, SMS, SMU1, SNAP29, SNAPIN, SNCA, SND1, SNF8, SNRNP200, SNRNP27, SNRNP40, SNRNP70, SNRPA, SNRPA1, SNRPB2, SNRPC, SNRPD1, SNRPD2, SNRPD3, SNRPE, SNRPF, SNRPG, SNRPN, SNW1, SNX1, SNX18, SNX2, SNX27, SNX4, SNX5, SNX6, SNX9, SOD1, SORD, SPAG9, SPANXN3, SPART, SPATS2, SPATS2L, SPC24, SPC25, SPECC1L, SPIN1, SPIN2A, SPINDOC, SPINT2, SPR, SPTAN1, SPTBN1, SPTLC1, SPTLC2, SQSTM1, SREK1, SREK1IP1, SRI, SRM, SRP14, SRP19, SRP54, SRP68, SRP72, SRP9, SRPK1, SRPK3, SRPRA, SRPRB, SRRM1, SRRM2, SRRT, SRSF1, SRSF11, SRSF2, SRSF3, SRSF4, SRSF5, SRSF6, SRSF7, SRSF8, SSB, SSBP1, SSR1, SSR4, SSRP1, ST13, STAG2, STAM, STAM2, STAT3, STAU1, STEEP1, STIP1, STK24, STK26, STK3, STK38, STK38L, STK4, STMN1, STMN3, STOML2, STRAP, STRN3, STRN4, STT3A, STUB1, STX18, STX4, STX7, SUB1, SUCLA2, SUCLG1, SUCLG2, SUGP2, SUGT1, SULT1A1, SUMO1, SUMO2, SUMO3, SUMO4, SUPT16H, SUPT4H1, SUPT5H, SUPT6H, SURF4, SVIL, SYAP1, SYF2, SYMPK, SYNCRIP, SYNJ1, SYPL1, TAB1, TAB2, TAB3, TACC3, TACO1, TAF10, TAF15, TAF4, TAF9, TAGLN2, TALDO1, TARDBP, TARS1, TARS2, TASOR, TAX1BP3, TBC1D10B, TBC1D15, TBC1D4, TBCA, TBCB, TBCD, TBCE, TBL1XR1, TBR1, TCEA1, TCEAL1, TCEAL4, TCOF1, TCP1, TDRP, TECR, TELO2, TENT4B, TERF2IP, TES, TEX264, TF, TFAM, TFG, TFRC, THOC2, THOC3, THRAP3, THUMPD1, THUMPD3, TIGAR, TIMCC, TIMM13, TIMM44, TIMM50, TIMM8A, TIPRL, TJAP1, TJP1, TJP2, TKFC, TKT, TLE3, TLN1, TM9SF3, TM9SF4, TMA16, TMA7, TMBIM6, TMCO1, TMED10, TMED2, TMED5, TMEM109, TMEM263, TMEM41B, TMOD2, TMOD3, TMPO, TMSB10, TMX1, TMX3, TNC, TNPO1, TNPO2, TNPO3, TNRC6B, TOMM22, TOMM34, TOMM70, TOP1, TOR1AIP1, TP53RK, TPD52, TPD52L2, TPI1, TPM1, TPM3, TPM4, TPP1, TPP2, TPR, TPT1, TRABD, TRAFD1, TRAP1, TRAPPC3, TRAPPC5, TRIM21, TRIM28, TRIO, TRIP13, TRIP6, TRIR, TRMT1, TRMT10C, TRMT112, TRMT1L, TRMT6, TSFM, TSLIG3A, TSLIG3B, TSNAX, TSR1, TST, TTC1, TTC17, TTC4, TTI1, TTLL12, TTN, TUBA1A, TUBA1B, TUBA1C, TUBA4A, TUBAL3, TUBB, TUBB2A, TUBB2B, TUBB3, TUBB4A, TUBB4B, TUBB6, TUBG1, TUFM, TWF1, TWF2, TXLNA, TXLNG, TXN, TXNDC12, TXNDC9, TXNL1, TYMS, U2AF1, U2AF2, U2SURP, UAP1, UBA1, UBA2, UBA3, UBA5, UBA6, UBAP2, UBAP2L, UBB, UBE2A, UBE2C, UBE2E2, UBE2G1, UBE2L3, UBE2M, UBE2N, UBE2O, UBE2S, UBE2V1, UBE2V2, UBE3A, UBL4A, UBQLN1, UBQLN2, UBR2, UBR4, UBR5, UBR7, UBXN1, UBXN4, UBXN6, UBXN7, UCHL1, UCHL3, UCHL5, UCK2, UFD1, UFL1, UFM1, UGDH, UGGT1, UGP2, UMPS, UNC45A, UNG, UPF3B, UQCRC2, USO1, USP11, USP14, USP15, USP19, USP22, USP28, USP39, USP5, USP7, USP9X, UTRN, VAMP2, VAMP3, VAMP7, VAPA, VARS1, VASP, VAT1, VBP1, VCL, VCP, VCPIP1, VIM, VMA21, VMP1, VPS18, VPS25, VPS29, VPS35, VPS35L, VPS37B, VPS4A, VPS50, VPS51, VPS53, VTA1, VWA8, WAC, WARS1, WASF2, WASHC2A, WASHC4, WASL, WBP11, WDHD1, WDR26, WDR33, WDR36, WDR44, WDR70, WDR77, WDR82, WDR83, WDTC1, WIZ, WNK1, WRNIP1, WTAP, XIAP, XPNPEP1, XPO1, XPO5, XPO6, XPO7, XPOT, XRCC1, XRCC5, XRCC6, XRN2, YAF2, YARS1, YARS2, YBX1, YBX3, YEATS4, YTHDF2, YTHDF3, YWHAB, YWHAE, YWHAG, YWHAH, YWHAQ, YWHAZ, ZC3H15, ZC3H18, ZC3H4, ZC3HAV1, ZCCHC17, ZFP91, ZMAT2, ZMPSTE24, ZNF207, ZNF428, ZNF500, ZNF518B, ZNF587B, ZNF593, ZNF598, ZNF638, ZNF703, ZNF706, ZRANB2, ZW10, ZYX
Column: mmc2.xlsx-D_Detailed_MS_data-Unnamed_5

Paper: PMC6087429
